Gene lists read by software from the paper's tables and supplementary files (Rummagene). Names were converted to human gene symbols, whatever the organism studied; row order is not kept.

Genes (8): SMC1A, BUB1, BUB1B, MCM3, CDK2, POLA1, CDC25A, MCM4
Column: main.nxml-Table_1-Genes

Paper: PMC11252782
